Paper: PMC5896174 (part 4 of 6)
Source: Rummagene, which extracts columns of genes from supplementary tables. Genes are given as human symbols even where the study used another organism, and not in the table's order.

Column: mmc4.xlsx-Table_S4-Unnamed_64
Genes (36): ABCA2, ANKRD46, ATG4D, B3GNT2, BRMS1L, CCDC15, CERS1, CHPF, CISH, CLK3, CYP46A1, HSH2D, INPP5A, IQCK, ITPKA, KHDRBS3, LARP1B, LRRC45, MLC1, NFKBIB, NUP37, OSBP2, PNMA6A, PRG2, RASGRP2, RNF11, S1PR3, SEC22C, TMEM64, TOP1MT, TRAF4, TRIM14, WDR47, ZBTB16, ZNF574, ZNF584

Column: mmc4.xlsx-Table_S4-Unnamed_65
Genes (62): ACKR4, ACP3, ADAP2, ADD3, ADORA3, ALOX5, ALOX5AP, ANTXR1, ARID5B, BLNK, BMP4, CAPZA1, CCDC9B, CCL2, CGNL1, CNR1, CNRIP1, CYBB, DEPTOR, DLGAP5, EML2, EPAS1, FSTL1, GHRL, GNPDA2, IGIP, ITGAM, KIR2DL3, KMO, LEPROTL1, LRRC17, LY96, MAFB, MATN2, MOB4, MS4A7, MSANTD4, MTURN, NPTX1, NUPR1, OSGIN2, PALLD, PCDH20, PKIB, PLEKHO1, PRDM1, PTPRO, RCN2, RPS6KA2, SDCBP, SEMA6A, SLC23A2, SUCNR1, SYNJ2BP, TBXAS1, TGFBR2, TGFBR3, TPBG, TSPAN3, UST, WDFY1, XYLT1

Column: mmc4.xlsx-Table_S4-Unnamed_66
Genes (23): ASB3, ASPSCR1, BRMS1L, CCDC15, CHPF, CLK3, GPR3, HSH2D, HSPBP1, LRRC45, NFKBIB, NUP37, ODF2, PCNA, PHF7, PHTF2, PNMA6A, S1PR3, SEC22C, TMEM64, TOP1MT, TRIM14, ZNF414

Column: mmc4.xlsx-Table_S4-Unnamed_67
Genes (196): ABCB4, ACKR4, ACOX2, ADA2, ADAP2, ADCY4, ADCY6, ADORA3, ADRB2, AGA, AHNAK2, ALOX5, ALOX5AP, ANXA2, ANXA4, AOC1, ARHGEF3, ARID5B, ARPC5, ASRGL1, ATP6V1C2, ATP8B3, BLNK, BNIP3L, C1orf162, CALM3, CAMK2B, CARD6, CASZ1, CCL2, CCL23, CD300A, CD300C, CD36, CD44, CD53, CD9, CDKN1A, CELF2, CGNL1, CHI3L1, CKAP4, CLCN3, CMTM3, CMYA5, CNR1, CPQ, CRIP1, CRIPT, CROT, CSF1R, CX3CR1, CXCR3, CYBB, CYP1B1, DECR1, DISC1, DNAJC18, DNAJC22, DPYSL2, DSC2, DUSP14, DZANK1, ENOX2, EPAS1, EPHB1, EXT2, FAM174B, FAM234B, FCER1G, FHL2, FMO5, FMOD, FOXO1, FTH1, FUCA1, FZD6, GABBR2, GALNT12, GAPT, GAS7, GJC2, GLIPR1, GM2A, GNG7, GNPDA1, GOLPH3L, GP9, GPA33, GPNMB, HAVCR2, HLA-DRB1, HLA-DRB5, HOXA13, HYDIN, IFI30, IGSF6, IL18RAP, IMPA2, ITGAM, ITGB7, ITPR3, JAZF1, KCNK12, KCNMB1, KIR2DL3, KLHL30, LILRA2, LMTK3, LPAR5, LPCAT3, LPXN, LRRC17, LTA4H, LY96, MAFB, MAP1B, MAP2K3, MAP7, MIMS2, MOXD1, MSMO1, MTMR11, MTURN, MYO1E, MYOZ1, NAPSA, NAT10, NCALD, NCF2, NDRG3, NPTX1, NQO1, NT5E, OTUB2, PACSIN2, PAG1, PALLD, PCDH20, PDLIM1, PEX19, PIP4K2A, PKIB, PLD3, POPDC1, PPFIA4, PPP1R14C, PRDM1, PTGS1, PTPRO, PYROXD2, RAB11FIP1, RAP1GAP, RASAL3, RGMA, RGS16, RGS2, RNASE6, RPS6KA2, RSU1, RTL8A, RTL8C, RTN2, SAMSN1, SASH1, SCAMP2, SELENON, SEMA3A, SEMA6A, SERPINF1, SETBP1, SH3TC1, SLC35A2, SLC35D4, SLC37A2, SLC38A1, SLC39A6, SLC43A2, SLC45A3, SLPI, STRADB, STX3, SUCNR1, SYNPO2, TBL1X, TBXAS1, TGFBI, TMEM127, TMEM144, TTC5, UBASH3B, UBE2E2, UST, WDR41, XYLT1, ZNF362

Column: mmc4.xlsx-Table_S4-Unnamed_68
Genes (48): ANKRD46, ASB3, ASPSCR1, ATG4D, BCL11A, BRMS1L, CCDC15, CCNT1, CD82, CHPF, CORO2A, CSPG5, CXCL8, DTX2, FARSA, HERC5, HSH2D, HYAL2, IGFBP4, ISG15, KLHL17, LRRC45, MED16, NANP, NFKB2, NFKBIB, NNMT, NOD2, NUP37, OSBP2, PARP10, PRG2, RAB18, RAB27A, RELB, SAR1B, SEC22C, SLC1A3, SLC22A4, SLC7A2, TBCD, TRIM14, TRIM22, TYMP, WDR76, ZNF414, ZNF584, ZWINT

Column: mmc4.xlsx-Table_S4-Unnamed_69
Genes (60): ACKR4, ACOX2, AKR1C3, ARID5B, B3GAT3, CCL2, CCND1, CD83, CMYA5, CYBB, DDX49, EOMES, EPHB1, FMOD, GABBR2, GAS2L3, GNG7, H2BC5, HSD11B1, ID1, IGBP1, IL18RAP, ITGAM, KCNK12, LRFN3, LRP5, MAFB, MAPK1, MPRIP, NCF2, NT5E, OLIG1, PALLD, PCDH20, PCOLCE2, PDE4D, PDIA4, PPP1R14C, RGS2, RMI2, RNF20, RPS29, RPS7, S100A8, SALL4, SASH1, SEMA3A, SH2D4A, SLC49A4, ST3GAL6, SUCNR1, TEDC1, TMEM117, TMEM45A, TRIB1, TUBA4A, VASP, VCX, WWC3, ZCCHC24

Column: mmc4.xlsx-Table_S4-Unnamed_70
Genes (28): ANKRD46, ARRDC4, ASB3, ASPSCR1, BRMS1L, CAPZB, CCDC15, CD82, CEACAM6, CTDSP1, EBF3, GGT1, HSH2D, LARP1B, LOC102724197, MCUB, NKD2, NUP37, RAB18, RDX, RNF11, SEC22C, SLC67A1, TGM4, TMEM64, TOP1MT, TP53INP1, TYMP

Column: mmc4.xlsx-Table_S4-Unnamed_71
Genes (310): ABCB4, ABHD17B, ACKR4, ACSL1, ACTR3, ACVR1, ADA2, ADCY6, ADD3, ADGRL3, ADORA3, AFTPH, AGL, AGPAT1, ALOX5AP, AMY2A, ANGEL2, ANKDD1A, ANKRD10, ANTXR1, ANXA4, AP1AR, AP4E1, APPL2, ARHGEF3, ARID5B, ATG9A, ATN1, ATOSB, ATP11C, ATP13A2, AUH, BLNK, BLVRB, BMPR2, BTN3A2, BUB3, C6orf120, CAPZA1, CARD6, CASP7, CATSPERE, CCDC25, CCDC50, CCL2, CCL3, CCR1, CCZ1, CD164, CD36, CD53, CD83, CD93, CENPW, CHMP7, CIART, CMYA5, CNOT8, CPEB3, CPNE2, CPS1, CRTC2, CX3CR1, CYBB, CYP1B1, CYRIB, DENND6A, DEPP1, DIAPH3, DMWD, DNAJC1, DNM1, DPYD, DSC2, DUSP8, EAF1, EIF2S1, EIF5A2, EMC10, EPAS1, EPHB1, ERMAP, ETHE1, ETS1, EVI2A, FAM117A, FAM162A, FAM174A, FBXL3, FBXO4, FBXO46, FGFR1OP2, FNDC3A, FNIP2, FOXD4, FOXO1, FTH1, FUCA1, FYB1, FZD6, GABARAPL1, GABBR2, GALC, GALNT1, GALNT3, GCLC, GLTP, GNG7, GOLT1B, GPA33, HACD4, HCFC2, HERC4, HIPK2, HK3, HRH1, HSPA4, HYDIN, IDI1, IER3IP1, IL18RAP, IL1RN, IRAK2, ITGAL, ITGAM, ITSN1, JAZF1, JUP, KCND1, KDM3A, KIAA0408, KIR2DL3, KIZ, KLHL12, KPNA2, LAMC1, LATS2, LGALS3BP, LHFPL2, LMBR1L, LMTK3, LNX2, LRRC17, LTB, LY96, MAK16, MALT1, MAP3K7CL, MAP7, MCTS1, ME1, MED13L, MED23, MIEN1, MIMS2, MSMO1, MYO1E, MYOZ1, NAA16, NAGK, NAP1L1, NAPSA, NBEAL2, NCEH1, NEDD4L, NFIC, NHSL3, NIPA1, NIPBL, NPM2, NPTX1, NQO1, NR2C1, NT5E, OFD1, ORAI3, OSBPL8, OSGIN1, PABIR2, PALLD, PANX2, PAPLN, PCDH20, PCYOX1L, PDE1B, PERP, PEX3, PGBD5, PICALM, PIK3AP1, PIK3C3, PIK3CG, PKN2, PLA2G4A, PLEKHA4, PLEKHH1, PLEKHM1, PLEKHO1, PLSCR1, PLXNA3, PNPLA8, PPARD, PPFIA4, PPM1M, PPP1R12A, PPP1R14C, PRAM1, PRDM1, PRKCI, PTGES3, PTMA, PTPN22, PTPRO, RAB11FIP1, RABGAP1L, RAD1, RAP1B, RAP2C, RBM7, REV3L, RGS2, RNASE6, RNF213, ROCK2, RPL14, RPL23, RPL27A, RPLP1, RPS11, RPS6KA2, RPS6KA3, RTL8A, SACM1L, SALL4, SBDS, SEC24D, SECISBP2L, SEMA3A, SEMA4B, SETBP1, SH3BP1, SH3TC1, SLA, SLC15A3, SLC2A3, SLC38A6, SLC38A7, SLC39A10, SMIM12, SMNDC1, SMPD1, SNAP23, SORT1, SP4, SREK1, SRSF11, STARD3NL, SUCNR1, SUMO2, SYAP1, SYNJ1, SYT15, TBXAS1, TM2D2, TMEM117, TMEM167A, TMX3, TNFAIP3, TNFSF14, TOGARAM1, TP53I3, TPBG, TRAPPC9, TRG, TRIM56, TSPYL5, TUBA4A, TUBD1, TXNL1, UBA6, UBE2J1, UBE4A, UQCRH, USP13, USP48, UST, UTP3, VAMP3, VCF1, VKORC1, VPS37A, VPS50, VPS9D1, VSIG4, WIPI1, WSB1, WSB2, WWC3, YAE1, YES1, YIPF3, YIPF5, YPEL5, ZCCHC24, ZNF12, ZNF14, ZNF385A, ZNF469, ZNF600, ZNF75A

Column: mmc4.xlsx-Table_S4-Unnamed_72
Genes (502): ABHD17B, ACBD5, ACOT2, ACSL3, ACSL5, ACTG1, ACTR3B, ADK, AFF1, AGAP4, AGFG1, AGPAT2, AIDA, AIFM1, AKAP9, AKIRIN1, ALG1, ALKAL1, AMACR, AMD1, ANAPC1, ANAPC7, ANKRD17, ANKRD36, ANKRD36B, APP, AR, ARFIP1, ARHGAP30, ARHGEF39, ARL4A, ARMC10, ARMC8, ARSD, ASB3, ASPSCR1, ATF4, ATP11C, ATP13A3, ATP1A1, ATRX, B3GNT2, BANP, BCL11A, BCR, BEND4, BMP2K, BMP8B, BRCC3, BRD10, BROX, CACUL1, CAMKV, CAPRIN1, CAPZB, CARNMT1, CASP8, CASP9, CAT, CCDC137, CCDC15, CCM2, CCNC, CCNT1, CCT6A, CCT7, CD151, CDK10, CDK11B, CDK2, CDK5RAP3, CDK6, CDKAL1, CDKN2C, CDV3, CELF1, CEP170, CEPT1, CFAP298, CGAS, CHMP6, CHTF8, CKAP5, CLEC2D, CLK3, CLSTN1, CNIH1, CNN2, CNNM2, CNOT4, CNOT9, COG8, CPEB4, CPT1A, CRK, CRTAP, CSDE1, CSGALNACT2, CTBP1, CTDSP1, CTNNB1, CXCR4, CYP46A1, DALRD3, DBR1, DDB1, DDX17, DEPDC1B, DHODH, DHX9, DMXL2, DNAJB12, DNAJC11, DONSON, DPAGT1, DPH2, DPM2, DPP3, DPP7, DPY19L3, DSTYK, DTD2, DTWD2, DUSP10, EBF3, ECD, ECT2, EHMT1, EIF4H, ELF2, ELMO1, ELMO2, ENTPD6, EOLA2, ERBIN, ERCC8, ERGIC1, ERLIN2, EZH2, FAF1, FAM156B, FAM91A1, FARSA, FASTK, FASTKD4, FBXL17, FBXO7, FBXO9, FBXW7, FCGR2A, FEN1, FKBP9, FLAD1, FNTA, FOXP1, FOXP2, FPGS, GALK2, GAR1, GAS6, GATD3, GDF11, GET4, GFM2, GGA1, GGT1, GID4, GLE1, GLUL, GMCL1, GNA12, GNL3, GOLM1, GPAA1, GPHN, GPHRB, GPT2, GRB2, GRHL1, GRIPAP1, H2BC18, H3C14, HACD3, HDAC9, HDLBP, HELB, HGSNAT, HIPK3, HLA-DRA, HM13, HMBS, HNRNPA1, HNRNPA3, HNRNPK, HNRNPM, HOXA10, HOXA9, HP1BP3, HSF1, HSH2D, HSPBP1, HSPD1, HTRA2, IFT38, IKZF1, IL6R, ILF3, ILRUN, ING5, IP6K2, ISG20L2, ITGA4, ITGB1, ITPKA, ITPRID2, JADE1, JAK1, KCNAB2, KCNN2, KIAA0319L, KIAA0930, KIAA1143, KIF5B, KLHDC10, KMT2C, LARP1B, LBR, LIMK2, LLGL2, LMAN1, LPCAT2, LRIF1, LRRC40, LSM12, LYPLA1, LYZ, MAEA, MAGED2, MANEA, MAP4K3, MAPK14, MAPKAP1, MARCHF3, MAT2B, MATR3, MBD1, MBTPS1, MBTPS2, MCCC2, MCL1, MCM7, MDFIC, MDM4, MDN1, MED16, MED27, MEST, MFHAS1, MFN1, MGAT2, MGAT4B, MLC1, MRE11, MRM2, MS4A3, MTNAP1, MXI1, NAE1, NAMPT, NANP, NBPF14, NCAPH2, NEK4, NEK7, NFKBIB, NFS1, NFX1, NFYA, NID1, NIPA2, NIPAL2, NKD2, NKIRAS2, NLRP3, NOC4L, NOL6, NOMO2, NOMO3, NR1D2, NSF, NTSR1, NUF2, NUP155, NUP37, NUP50, NUP98, NUS1, ODF2, ONECUT2, OPA3, OTX1, PAK2, PALM2AKAP2, PARVB, PATZ1, PCGF6, PCK2, PDE7A, PDLIM5, PDLIM7, PDPK1, PDPN, PDXDC1, PEDS1, PGAM1, PGBD2, PHC3, PHKB, PHYKPL, PIAS2, PIK3C2A, PIK3CB, PIM3, PKP4, PLAA, PLEKHB2, PLTP, PNMA6A, POLDIP3, PPHLN1, PPM1G, PPP2CB, PPP2R2D, PPP2R3B, PPP2R5C, PPP2R5D, PPP4R3A, PRDM6, PRIM2, PRKDC, PRPF6, PSEN1, PSMC4, PTPN22, PTPRC, PXK, PXMP4, QKI, QSOX1, RAB27A, RABL2A, RAD21, RANBP3, RAP1GDS1, RARRES2, RASSF5, RB1, RBBP8, RBL1, RBM12, RBPJ, RCC1L, REEP3, RET, RIF1, RNF11, RNF19A, RNF6, RNPS1, RP2, RPS6KA3, RRM2, RXFP1, SAMHD1, SBNO1, SCAF11, SCAMP1, SCP2, SDHA, SEC22C, SERPINB8, SETD3, SF3B1, SFMBT2, SHC1, SHMT1, SIGIRR, SIKE1, SKP2, SLC25A24, SLC25A3, SLC25A40, SLC30A6, SLC35A2, SLC39A3, SLC39A6, SLC39A9, SLC3A2, SLC43A3, SLC4A7, SLC67A1, SLCO3A1, SLX1B, SMPD4, SMYD2, SNAP23, SND1, SNX5, SON, SORD, SOS1, SPAG9, SPG7, SPN, SPOCK1, SPRING1, SPTBN1, SPTLC1, SREK1IP1, STAR, STK16, SYNRG, SYPL1, TAGLN2, TAP2, TAPBP, TBC1D23, TBC1D5, TCAIM, TCF20, TCIRG1, TFG, THAP4, THAP7, THRAP3, TM9SF1, TMED4, TMEM170A, TMEM203, TMEM259, TMEM64, TMF1, TMOD3, TMPO, TMUB2, TNPO1, TOP1, TOP1MT, TPM3, TRAPPC2, TRIM13, TRIM14, TRPM7, TRUB1, TSC1, TUBB, TUBB6, TUBG1, TXLNG, UBE2I, UBXN7, UNC45A, UNC93B1, UNG, USP1, USP21, USP22, USP4, UTP14A, UTRN, VAC14, VARS1, VHL, VIRMA, VPS13C, VPS16, VRK3, WAC, WASHC2C, WDFY3, WDHD1, WDR1, WDR43, WDR89, WRNIP1, WWOX, YWHAE, ZC3H11A, ZC3HAV1, ZEB2, ZNF124, ZNF274, ZNF286A, ZNF292, ZNF3, ZNF326, ZNF429, ZNF589, ZNF93, ZNG1A, ZRANB2, ZWINT

Column: mmc4.xlsx-Table_S4-Unnamed_73
Genes (397): ABHD17B, ACOX2, ACP3, ACSF2, ACSL1, ACTR3, ADD3, ADGRL1, ADGRL3, AFTPH, AGL, AGPAT1, AGPAT5, AK4, AKAP7, ALDH3A2, ALG5, ALOX5AP, AMMECR1, AMY1B, AMY2A, ANGEL2, ANKDD1A, ANTXR1, ANXA4, AP1AR, AP4E1, APTX, ARL3, ARPC5, ASF1B, ASRGL1, ATG5, ATN1, ATP11C, ATXN1, AVEN, B3GALNT1, BANF1, BLNK, BMPR2, BUB3, C12orf75, C1orf122, C1orf162, C1orf198, C2orf76, C6orf89, CAMSAP2, CAND1, CAPZA1, CARD6, CASP7, CCDC25, CCDC50, CCL2, CCNY, CCP110, CCR1, CCZ1, CD164, CD300C, CD36, CD93, CENPH, CENPW, CHAC2, CHD1, CHERP, CHORDC1, CHST10, CHST7, CHSY1, CILK1, CISD1, CLEC3B, CLTC, COL4A1, COPZ2, CORO1C, COX10, CPOX, CPS1, CTIF, CYBB, CYP1B1, CYRIB, CYSTM1, DCANP1, DCUN1D3, DDAH1, DENND2D, DENND5B, DENND6A, DGCR2, DHCR24, DIAPH3, DIMT1, DIXDC1, DNA2, DNAAF10, DNAAF2, DNAL1, DNM1, DPY19L1, DUSP5, EAF1, EDRF1, EIF2S1, EIF5A2, ELL2, EPM2A, ERGIC2, ETS2, EXOC2, FADS1, FAM117A, FAM162A, FAM78A, FANCI, FBRSL1, FBXO4, FBXO46, FBXO8, FCHO1, FGFR1OP2, FKBP4, FNIP2, FRG1, FUT8, FYB1, FZD6, GABBR2, GADD45GIP1, GALNT1, GALNT3, GALR2, GCLC, GET3, GIMAP8, GIN1, GLRB, GLS, GLYR1, GNB5, GOLT1B, GPC4, GPKOW, GPRIN1, GTF3C6, GTPBP8, H2BC11, H2BC12, H2BC5, H3C3, H4C8, HACD2, HAT1, HCFC2, HDAC4, HDDC2, HMOX1, HNRNPLL, HNRNPUL2, HOXA10, HPDL, HSD17B11, HSPA1B, HSPA4, HSPH1, IBTK, IDI1, IER3IP1, IFI27L2, IMPA1, IPO5, ITGB7, KATNAL2, KBTBD8, KCND1, KDM3A, KIZ, KLHL27, KLHL30, KLRG1, KPNA2, KPNA3, LFNG, LIMK2, LMNB1, LMO2, LRMDA, LTB, LY96, MACIR, MAK16, MALT1, MAPKAP1, MBNL1, MCTS1, MDK, MECP2, MED13L, MED23, MEX3C, MIB1, MIMS2, MMAA, MND1, MORF4L1, MRPS35, MSMO1, MSTO1, MTARC1, MTMR9, MTRES1, NAP1L1, NARS1, NCDN, NETO2, NFIC, NFKBIB, NIPSNAP3A, NR2C1, NRSN2, NT5E, NUBPL, NUCKS1, NXT2, OFD1, OLIG1, ONECUT2, ORAI3, OSBPL8, PABIR2, PARPBP, PCDH20, PCYOX1L, PDE6D, PDLIM1, PDS5B, PERP, PEX3, PHF20, PHF3, PICALM, PIK3AP1, PIK3C3, PIK3CG, PIP4K2A, PIR, PKM, PLEKHH1, PLPP7, PM20D2, POLR2K, POLR3F, PPAT, PPIE, PPM1H, PPP1R12A, PRAM1, PRDM1, PRKCA, PRKCI, PRPF18, PRR22, PSIP1, PSMD5, PTMA, PTP4A1, PTPN22, RAB11A, RAB31, RABGAP1L, RAD1, RAP1B, RBM7, REV3L, REXO2, RGS2, RNASE6, RNASEH2B, RNF212, RNF7, RPL14, RPL23, RPL23A, RPL27A, RPLP1, RPP21, RPS6KA3, RTL8A, RUFY1, RUVBL1, S100A8, S100PBP, SACM1L, SALL4, SART3, SBDS, SEC24D, SEC62, SETBP1, SEZ6, SFPQ, SFRP1, SH3BGRL2, SH3TC1, SH3YL1, SIN3B, SIRT1, SLA, SLC1A4, SLC2A3, SLC35B4, SLC38A6, SLC39A10, SLC51A, SLC6A8, SLC9A8, SMARCD2, SMIM12, SMNDC1, SNAP23, SNX4, SP4, SPATA2, SPIN4, SREK1, SRSF11, STARD3NL, SUMO2, SUSD6, SYAP1, SYNJ1, SYNM, SYT15, TAPT1, THBD, THNSL1, THOC3, TICRR, TIMM8B, TMED2, TMEM143, TMEM167A, TMEM245, TMEM31, TMEM45A, TMPPE, TMX3, TOGARAM1, TRAPPC8, TRG, TRIM56, TRMT10A, TRMT10C, TSLIG3A, TSPAN14, TSPYL5, TTYH3, TUBA4A, TUBD1, TUBGCP3, TXNDC9, TXNL1, UAP1, UBA6, UBE4A, UPF2, UQCRH, USP14, USP47, UTP3, VPS37A, VPS50, WIPF1, WSB2, WWC3, XYLT1, YEATS4, YIPF5, YJEFN3, YWHAG, ZFYVE21, ZMYND12, ZNF219, ZNF282, ZNF329, ZNF385A, ZNF407, ZNF594, ZNF600, ZNF609, ZNF75A, ZSCAN25

Column: mmc4.xlsx-Table_S4-Unnamed_74
Genes (520): ABCC1, ABHD17B, ACAP2, ACOT2, ACSL3, ACTG1, ADGRL3, ADK, ADM2, ADRB1, AFF1, AGAP4, AGFG1, AGPAT2, AIDA, AIFM1, AKAP9, AKIRIN1, ALDOA, ALG1, AMACR, AMD1, ANAPC1, ANKRD17, ANKRD36, ANKRD36B, APP, ARID4A, ARID4B, ARMC10, ARMC8, ARSD, ASPSCR1, ATAD3B, ATF4, ATP13A3, ATP1A1, ATP2A2, ATRX, ATXN3, AZIN1, B3GNT2, BACH1, BAG4, BCAP29, BMP2K, BMP8A, BMP8B, BRD10, BRI3BP, BRMS1L, BROX, BTBD1, C5orf24, CACUL1, CAPRIN1, CARNMT1, CASP8, CASP9, CCAR2, CCDC137, CCDC15, CCM2, CCNC, CCNT1, CCNYL1, CCT7, CD151, CD82, CDC42, CDC42EP3, CDC42SE2, CDK10, CDK11B, CDK2, CDK5RAP1, CDK5RAP3, CDK6, CDKN2C, CDV3, CELF1, CELF2, CEP170, CEPT1, CHTF8, CKAP5, CLK3, CLSTN1, CNIH1, CNN2, CNNM2, CNOT4, CNOT9, CNPY3, CNTN4, COG8, COMT, CPEB4, CRTAP, CSDE1, CSGALNACT2, CSNK1G3, CSTF1, CTBP1, CTBP2, CTDSP1, CTNNB1, CTSL, CUL4B, CXCR4, DALRD3, DBR1, DCAF6, DCBLD1, DDB1, DDX17, DHX40, DHX9, DLL1, DNAJB12, DNAJB14, DNAJC11, DNASE1L1, DPAGT1, DPH2, DPP7, DPY19L3, DSG2, DSTYK, DUSP10, ECD, ECT2, EHMT1, EIF4H, ELF2, ELMO1, ELMO2, ENTPD4, EOLA2, ERBIN, ERGIC1, ERI2, ERLIN2, ERO1B, EXOC1, EZH2, F8A3, FAF1, FAM156B, FAM177A1, FAM20C, FAM91A1, FASTK, FASTKD4, FBXO7, FBXO9, FBXW7, FCGR2A, FKBP9, FLAD1, FNTA, FOXP2, FPGS, GALK2, GAR1, GAS6, GET4, GFM2, GGA1, GGT1, GLE1, GLUL, GNA12, GOLGA7, GOLM1, GOLM2, GPAA1, GPHN, GPHRB, GRB2, GRHL1, GRIN3B, GRIPAP1, GRN, GTF2I, H2BC18, HDAC9, HERC3, HGSNAT, HIPK3, HM13, HMBS, HNRNPA1, HNRNPA3, HNRNPK, HNRNPM, HOXA10, HP1BP3, HPCAL1, HSF1, HSPBP1, HSPD1, HYCC1, IDH1, IFT38, IKZF1, IL1RN, IL6R, ILF3, ILRUN, ING3, ING5, INTS4, IP6K2, IPPK, IRAK1BP1, IREB2, ITGA4, ITGB1, ITPKA, ITPRID2, JAK1, KCNN2, KIAA0319L, KIAA0930, KIAA1143, KIF5B, KLHDC10, KMT5B, KNL1, KRR1, KYAT3, LAIR1, LBR, LIMK2, LMAN1, LPCAT2, LRRC40, LSM12, LSM14B, LY75, LYPLA1, MAEA, MAGED2, MANEA, MAP4K3, MAPK14, MAPKAP1, MARCHF3, MAT2B, MATR3, MAX, MBNL1, MBTPS1, MBTPS2, MCCC2, MCL1, MCM7, MCRS1, MDFIC, MDM4, MDN1, MED16, MEF2A, MEST, MFN1, MGAT2, MGAT4B, MIER3, MLC1, MLKL, MORC3, MRC2, MRM2, MSRB3, MTNAP1, MXI1, MYO19, NAIP, NAMPT, NANP, NBPF14, NBPF3, NBR1, NCAPH2, NCOA2, NF2, NFAT5, NFATC2IP, NFKBIB, NFS1, NFX1, NFYA, NID1, NIPA2, NIPAL2, NLRP3, NOMO1, NOMO2, NOMO3, NPEPPS, NRG4, NSF, NUF2, NUP155, NUP50, NUP98, NUS1, ODF2, OGFOD1, OPA3, OSR2, OTX1, PAK2, PALM2AKAP2, PANK1, PCK2, PCNA, PCNX4, PCYOX1, PDE7A, PDLIM5, PDLIM7, PDPK1, PDXDC1, PEDS1, PGAM1, PGAM4, PHF14, PHF6, PHKB, PHYKPL, PIK3C2A, PIM3, PKP4, PLAA, PLEKHB2, PLTP, POLR2M, PPHLN1, PPM1G, PPP2CB, PPP2R3B, PPP2R5C, PPP2R5D, PRDM6, PRIM2, PRKDC, PRMT2, PRPF6, PRSS12, PSEN1, PSMC4, PTPN22, PTPRC, PUS1, PXMP4, PYROXD1, QKI, QSOX1, RAD21, RAP1GDS1, RASSF1, RASSF5, RBAK, RBBP8, RBM12, RBM4, RCC1L, REEP3, RELA, RIF1, RNF11, RNF135, RNF19A, RNF4, RNF6, RNPS1, RPLP0, RPS6KA3, RXFP1, SAMHD1, SBNO1, SCP2, SCUBE1, SDHA, SEC22C, SEC23A, SEC31A, SETD3, SF3B1, SFMBT2, SHC1, SHMT1, SHOX2, SIGIRR, SIKE1, SKP2, SLC10A7, SLC25A24, SLC25A3, SLC25A40, SLC39A3, SLC39A6, SLC3A2, SLC43A3, SLC67A1, SMPD4, SND1, SNRPN, SNX5, SON, SORD, SOS1, SOS2, SPAG9, SPG7, SPN, SPRING1, SPTBN1, SREK1IP1, ST3GAL1, ST8SIA4, STK16, STK24, STOM, STT3B, STX2, SWAP70, SYNRG, SYPL1, SZT2, TADA3, TAGAP, TAOK1, TAP2, TAPBP, TBC1D23, TBC1D5, TBL2, TCAIM, TCF19, TCTN3, TFG, THAP4, TM9SF1, TMED4, TMEM168, TMEM203, TMEM259, TMEM64, TMF1, TMLHE, TMPO, TNPO1, TOB1, TOP1MT, TP53INP1, TPM3, TPM4, TPST2, TRAPPC2, TRIM13, TRIM14, TRPM7, TRUB1, TSC1, TUBB, TUBB6, TUBG1, TVP23C, TXNDC5, UBA1, UBE2Z, UBL7, UBN2, UBXN7, UGP2, UNC45A, UNC93B1, UQCC1, USP21, USP32, USP4, UTP14A, UTRN, VAC14, VPS13C, VPS16, VPS25, VRK3, WAC, WASHC2C, WDR1, WDR43, WDR47, WDR5, WDR89, WHAMM, WNK1, WWOX, YWHAE, YWHAZ, ZC3H11A, ZC3H14, ZC3HAV1, ZDHHC13, ZFP69B, ZFYVE1, ZMYND10, ZNF274, ZNF292, ZNF3, ZNF326, ZNF589, ZNF644, ZNG1A, ZRANB1, ZRANB2, ZWINT

Column: mmc4.xlsx-Table_S4-Unnamed_75
Genes (455): AAAS, ABHD17B, ACP3, ACSL1, ACSL4, ACTR3, ACVR1, ADD3, ADGRL3, AFTPH, AGL, AGPAT1, AGPAT5, AK4, ALDH3B1, ALOX5AP, AMMECR1L, AMY1B, AMY2A, ANGEL2, ANKRD10, ANXA4, AP1AR, AP4E1, APPL2, ARHGDIA, ARID5B, ARMCX5, ATF4, ATG16L1, ATG9A, ATN1, ATOSB, ATP13A2, ATP1B3, AVEN, B3GAT3, B4GALT1, BAIAP2, BICD2, BLVRB, BUB3, C4orf46, C6orf120, C6orf47, CAAP1, CAPZA1, CARD6, CASP7, CCDC25, CCDC34, CCDC50, CCDC88A, CCHCR1, CCL2, CCL3, CCNB1, CCR1, CCZ1, CD164, CD36, CD4, CDC25B, CDC5L, CDCA3, CDKN1A, CENPH, CENPQ, CENPW, CEP250, CEP72, CHAC2, CHD1, CHD7, CISD1, CLTC, CNOT8, CNPY3, COL6A1, CPNE2, CRTC2, CTR9, CTSB, CXCL10, CYB5R3, CYBB, CYP1B1, CYRIB, DCBLD2, DCTN1, DCTN4, DEDD, DENND10, DENND5B, DENND6A, DHX30, DHX9, DIAPH3, DLAT, DMAC2L, DMWD, DNAAF2, DNAJC1, DNAL1, DOT1L, DUSP8, E2F4, EAF1, EEF2KMT, EIF1AX, EIF3A, EIF3C, ELL2, EMC10, EOMES, ERGIC1, ERGIC2, ERMAP, ETHE1, EVI2A, F11R, FAIM, FAM162A, FAM222A, FAM78A, FANCI, FBXL3, FBXO11, FBXO4, FBXW7, FGFR1OP2, FKBP3, FLI1, FNIP2, FOXM1, FOXO1, FOXP4, FRG1, FTH1, FYB1, FYTTD1, FZD6, FZR1, GABARAPL1, GADD45GIP1, GALNT1, GALNT3, GCLC, GET3, GIN1, GLRX2, GNA11, GPA33, GTF3C6, GTPBP8, H1-2, H2BC9, H3C3, HACD2, HACD4, HAT1, HBEGF, HDAC4, HECTD3, HEG1, HHEX, HIPK2, HMOX1, HNRNPA3, HNRNPLL, HOXA10, HSD17B11, HSP90AB1, HSPA4, IBTK, IDH3A, IER3IP1, IFI16, IFT25, IFT74, IKBIP, ING4, INTS2, INTS8, IRAK2, ITGAM, ITM2B, ITPK1, JAZF1, JPT1, KBTBD7, KCND1, KCNJ5, KDELR1, KDM3A, KIF13B, KIZ, KLHL2, KPNA2, KYAT3, LEPROT, LEPROTL1, LIMK2, LMBR1L, LMNB1, LMNTD2, LMO2, LRFN3, LRP5, LRPPRC, LRRC17, LTBP4, LY96, LYPLA2, LYRM7, MALT1, MAP3K11, MAP7, MAPK7, MAST2, MCTS1, MDK, ME1, MED13L, MED23, MEGF8, METTL25B, METTL6, MIB1, MICB, MIEN1, MIMS2, MKNK2, MND1, MRGPRX3, MSMO1, MSTO1, MTMR6, MTRES1, MYO1E, NAA16, NAP1L1, NAPSA, NEDD4L, NFATC1, NFIL3, NFIX, NFKBIB, NIPA1, NIPBL, NIPSNAP3A, NMT2, NOXA1, NPM2, NR2C1, NR3C1, NT5E, NUCKS1, NUDCD2, NXT2, OCIAD2, OFD1, ORAI3, OSBPL8, PABIR2, PACS1, PAFAH1B2, PAK4, PALLD, PANX2, PAPLN, PARD6G, PARS2, PCDH20, PDGFC, PDS5B, PEBP1, PERP, PEX6, PHF23, PICALM, PIGH, PIK3AP1, PIK3C3, PKM, PKN2, PLAA, PLEKHM1, PLSCR1, PLXNA3, PM20D2, PNKD, PNPLA8, POLD1, POLR2K, POLR3F, POLR3GL, PPARD, PPP1R12A, PPP1R14C, PPP1R18, PPP1R26, PQBP1, PRDM1, PREX1, PRKCI, PRR22, PSMD11, PTGES3, PTMA, PTPRO, RAB11FIP1, RAB3C, RABGAP1L, RAD1, RAP2C, RBCK1, RBM34, RBM7, REEP4, REV3L, RGS2, RHOB, RNASE6, RNASEH2B, RNF135, RNF166, RNF213, RNF26, ROCK2, RPL14, RPL23, RPL27A, RPL7, RPLP1, RPS11, RPS23, RPS24, RPS28, RPS6KA2, RPS6KA4, SACM1L, SAR1A, SART3, SASH1, SBDS, SDC4, SEC24D, SEMA4B, SEPTIN11, SERINC3, SERTAD1, SEZ6, SFI1, SFPQ, SH3TC1, SIN3B, SIRT1, SKIDA1, SLC35C1, SLC38A2, SLC38A6, SLC38A7, SLC5A8, SLF1, SMIM12, SMNDC1, SMPD1, SNAP23, SNAPC5, SON, SP4, SPAG7, SRC, SREK1, SRPRA, SRSF10, SRSF11, STAG1, STARD3NL, STRN4, SUCNR1, SUMO2, SUSD6, SYAP1, SYNJ1, SYT15, TAF9, TAPT1, TBC1D13, TCP1, TFAP2A, TGFBR2, TICRR, TIMM8B, TIMP2, TMBIM1, TMEM117, TMEM120A, TMEM121B, TMEM167A, TMEM268, TMX3, TOB2, TOGARAM1, TOX4, TPBG, TRADD, TRAPPC10, TRAPPC9, TRG, TRIM25, TRIM56, TRMT10C, TRMT61B, TSLIG3A, TSPYL5, TSR3, TUBA4A, TUBD1, TXNDC9, TXNL1, UBA5, UBA6, UBE2S, UBE4A, ULBP2, UPF2, UQCRH, USP49, UTP3, VKORC1, VPS4A, VPS50, VPS9D1, WIPF1, WSB1, WSB2, WWC3, YEATS4, YES1, YIPF5, YWHAG, ZBED8L, ZBTB4, ZCCHC24, ZFP69, ZNF12, ZNF14, ZNF140, ZNF273, ZNF600, ZNF644, ZNF75A, ZNF91

Column: mmc4.xlsx-Table_S4-Unnamed_76
Genes (596): ABCC1, ABHD17B, ACAP2, ACSL3, ACTG1, ADA2, ADGRL3, ADK, AFF1, AGAP4, AGFG1, AGPAT2, AHCTF1, AIDA, AIFM1, AKAP9, AKIRIN1, ALG1, AMACR, AMD1, ANAPC1, ANKRD17, ANKRD36, ANKRD36B, ANKRD46, ANKRD55, APOLD1, APP, AQP3, ARFIP1, ARHGAP30, ARID4B, ARL4A, ARMC10, ARMC8, ARSB, ARSD, ASB3, ASS1, ATAD3B, ATE1, ATF2, ATF4, ATL1, ATP13A3, ATP2B4, ATRX, AZIN1, B3GNT2, BIRC2, BMP2K, BRCC3, BRD10, BROX, BTBD1, C12orf75, C5orf24, CACNA1E, CACUL1, CAPRIN1, CAPZB, CASP3, CASP8, CAT, CCAR2, CCDC136, CCDC137, CCDC15, CCNC, CCNT1, CCNYL1, CCT6A, CCT7, CD151, CD302, CD82, CDC42, CDC42SE2, CDK10, CDK11B, CDK2, CDK5RAP1, CDK5RAP3, CDKN2C, CEACAM6, CELF2, CENPO, CEP170, CEPT1, CGAS, CHKA, CHMP6, CHTF8, CIB3, CKAP5, CLEC2D, CLK3, CLSTN1, CLTCL1, CNIH1, CNN2, CNNM2, CNOT4, CNOT9, COG8, CORO2A, CPEB4, CPT1A, CRK, CRTAP, CSDE1, CSF3R, CSGALNACT2, CSNK1G3, CSTF1, CTBP1, CTBP2, CTDSP1, CTNNAL1, CTNNB1, CTXN1, CUL4B, CXCR4, CYP46A1, DALRD3, DAP3, DBR1, DDB1, DDX17, DDX47, DEFB1, DEPDC1B, DHX37, DHX40, DHX9, DMXL2, DNAJB12, DNAJB14, DNAJC11, DNASE1L1, DPAGT1, DPH2, DPP3, DPP7, DPY19L3, DSTYK, DTD2, DUSP10, DUSP6, DUSP7, DZIP1, ECD, ECT2, EHMT1, EIF4H, ELF2, ELMO2, ENTPD4, ERBIN, ERGIC1, ERI2, ERLIN2, ERO1B, EXOC1, EZH2, F8A3, FAF1, FAM135A, FAM156B, FAM177A1, FAM3C, FAM91A1, FARSA, FASTKD4, FBLN1, FBXO7, FBXO9, FBXW7, FCGR2A, FEN1, FKBP1A, FKBP9, FOXP1, FOXP2, GALK2, GAMT, GAR1, GAS6, GATD3, GDF11, GFM2, GGA1, GGT1, GLE1, GLUL, GMCL1, GNA12, GOLM1, GOLM2, GPHN, GPHRB, GPT2, GRB2, GRIPAP1, GTF2I, H2BC18, H3C14, HDAC9, HDLBP, HELB, HERC3, HGSNAT, HIP1, HIPK3, HLA-DRA, HM13, HMBS, HNRNPA1, HNRNPA3, HNRNPK, HNRNPM, HOXA10, HOXA9, HPCAL1, HSF1, HSH2D, HSPA4, HSPBP1, HSPD1, HYCC1, IFT38, IGFBP4, IKZF1, IL1RN, IL6R, ILF3, ILRUN, ING3, INTS4, IP6K2, IRAK1BP1, ITGA4, ITGB1, ITPKA, ITPRID2, IVD, JADE1, JAK1, KCNF1, KCNN2, KCTD17, KDELR3, KIAA0319L, KIAA0930, KIAA1143, KIF5B, KLF10, KMT2C, KMT5B, KNL1, KRR1, LARP1B, LBR, LMAN1, LOC102724197, LPCAT2, LRIF1, LRRC40, LSM12, LY75, LYPLA1, LYST, LYZ, MACROH2A1, MAD1L1, MAEA, MAGED2, MANEA, MAP1B, MAPK14, MARCHF3, MAT2B, MATR3, MBTPS1, MCCC2, MCL1, MCM7, MCRS1, MDFIC, MDN1, MED16, MEF2A, MEST, MFN1, MGAT2, MLC1, MLKL, MOCS2, MPO, MRC2, MRE11, MRFAP1L1, MRI1, MRM2, MS4A3, MSMO1, MT3, MTNAP1, MXI1, NAE1, NAMPT, NANP, NAPEPLD, NBPF14, NBPF3, NCAPH2, NEK7, NF2, NFATC2IP, NFX1, NFYA, NID1, NIPA2, NIPAL2, NKD2, NKIRAS2, NLN, NLRP3, NOL6, NOMO1, NOMO2, NOMO3, NOS3, NPAS1, NPEPPS, NSF, NTSR1, NUF2, NUP155, NUP37, NUP50, NUP98, NUS1, NXPE3, OGG1, ONECUT2, OPA3, OSBP2, OTULINL, OTX1, P3H3, PAK2, PALM2AKAP2, PARVB, PATZ1, PCGF6, PCNA, PCOLCE2, PDE7A, PDLIM5, PDPK1, PDPR, PDXDC1, PEDS1, PGAM1, PGBD2, PHF6, PHKB, PHYKPL, PIAS2, PIK3C2A, PKP4, PLAA, PLB1, PLEKHB2, PLTP, POGZ, POLDIP3, POLR2M, PPHLN1, PPM1A, PPM1G, PPP2CB, PPP2R3B, PPP2R5C, PPP2R5D, PPP4R3A, PRDM6, PRIM2, PRKDC, PRMT1, PRMT2, PRPF6, PRSS12, PSEN1, PSMC4, PTGS1, PTPN22, PTPRC, PUS1, PXK, PXMP4, PYROXD1, QKI, RAB27A, RABL2A, RAD21, RAE1, RAP1GDS1, RASSF1, RASSF5, RB1, RBAK, RBL1, RBM12, RBM39, RBPJ, RCC1L, RET, RIOK1, RNF11, RNF19A, RNF6, RNPS1, RP2, RPS6KA3, RSPO1, RXFP1, SAMHD1, SAMTOR, SBNO1, SCAMP1, SCP2, SDHA, SEC22C, SEC23A, SEC24B, SEC31A, SEC61A2, SERPINB2, SERPINB8, SETD3, SF3B1, SHC1, SHMT1, SHOX2, SIGIRR, SIKE1, SIRAL2, SKP2, SLC11A1, SLC1A3, SLC25A24, SLC25A3, SLC25A40, SLC29A4, SLC30A6, SLC39A3, SLC39A6, SLC39A9, SLC3A2, SLC43A3, SLC47A1, SLC67A1, SLCO3A1, SMPD4, SMYD2, SND1, SNRPN, SNX12, SNX5, SON, SORCS2, SORD, SOS1, SPAG1, SPAG9, SPCS3, SPG7, SPN, SPRING1, SPTBN1, SPTLC1, SQLE, SREK1IP1, SRP9, ST3GAL1, ST8SIA4, STAR, STARD7, STOM, STT3B, STX2, SUSD3, SYNRG, SYPL1, SZT2, TAP2, TASP1, TBC1D23, TBC1D5, TCAIM, TCF19, TCIRG1, TCP11L1, TCTN3, TEX15, TFG, TGM4, THAP4, THBS4, TIA1, TJP2, TMED10, TMED4, TMEM168, TMEM170A, TMEM259, TMEM38B, TMF1, TMLHE, TMOD3, TMUB2, TNKS, TNPO1, TOP1MT, TPM3, TPM4, TPST2, TRAPPC2, TRIM13, TRIM14, TRIM61, TRPM7, TSC1, TUBB, TUBB6, TUBG1, TVP23B, TVP23C, TXLNG, TXNDC5, UBA1, UBE2I, UBXN7, UGP2, UGT3A2, UGT8, UNC45A, UNC93B1, USP21, USP22, USP32, USP4, UTP14A, UTRN, VARS1, VHL, VIRMA, VIT, VPS13C, VPS16, WAC, WASHC2C, WDFY3, WDHD1, WDR1, WDR43, WDR47, WDR5, WDR89, WRNIP1, WSB1, WWOX, YME1L1, YTHDC1, YWHAE, YWHAZ, ZC3H11A, ZC3H14, ZC3HAV1, ZCCHC7, ZDHHC13, ZEB2, ZNF274, ZNF286A, ZNF292, ZNF3, ZNF326, ZNF519, ZNF589, ZNF644, ZNF93, ZNG1A, ZRANB2, ZWINT

Column: mmc4.xlsx-Table_S4-Unnamed_77
Genes (333): ABHD17B, ACKR4, ACOX2, ACP3, ACSL1, ACTR3, ADD3, ADGRL3, AFTPH, AGL, AGPAT5, AMMECR1L, AMY2A, ANGEL2, ANKRD10, ANTXR1, ANXA4, AP1AR, AP4E1, ARID5B, ARMCX5, ATM, ATN1, ATP11C, ATP1B3, AVEN, BLVRB, BTAF1, BTF3L4, BUB3, C4orf46, C6orf120, CALU, CAPZA1, CARD6, CASP7, CCDC25, CCL2, CCR1, CCT3, CCT7, CCZ1, CD164, CD36, CDC5L, CENPH, CENPQ, CENPW, CHAC2, CHD1, CISD1, CLIC1, CLTC, CNOT8, CROT, CSDE1, CYBB, CYRIB, DCTN4, DDAH1, DDX49, DENND6A, DIAPH3, DLAT, DMAC2L, DNAAF2, DNAJC1, DNAL1, DPYD, EAF1, ECI2, EHHADH, EIF1AX, EIF3A, EIF3C, ELL2, EMC10, EML4, ENTREP3, ERGIC1, ERGIC2, EVI2A, F11R, FAM117A, FAM162A, FAM78A, FANCI, FARSB, FBXL3, FBXO4, FGFR1OP2, FLI1, FMOD, FNIP2, FOXD4, FRG1, FXR2, FYB1, FYTTD1, FZD6, GABARAP, GADD45GIP1, GALNS, GALNT1, GALNT3, GCLC, GET3, GJC2, GLRX2, GNB4, GTF3C6, GTPBP8, HACD2, HACD4, HAT1, HCFC2, HDAC4, HEBP2, HERC4, HHEX, HMOX1, HNRNPA3, HNRNPLL, HOXA10, HPSE, HSD17B11, HSPA4, IER3IP1, IFI16, IFI27L2, IFT25, IFT74, IMPA1, ING4, INTS2, INTS8, IRAK2, JAZF1, KATNA1, KBTBD7, KIR2DL3, KIZ, KLHL2, KPNA2, LDHB, LIMK2, LMNB1, LMO2, LYRM7, MAK16, MALT1, MAST2, MCAT, MCTS1, MED23, MEGF8, METTL6, MEX3C, MIEN1, MIMS2, MND1, MNS1, MORF4L1, MSMO1, MSTO1, MTMR6, MTRES1, NAA16, NAIF1, NAP1L1, NAP1L3, NDUFB9, NFKBIB, NIPA1, NIPBL, NOTCH1, NPM2, NPTX1, NR2C1, NT5E, NUCKS1, NUDCD2, NXT2, OFD1, OSBPL8, PABIR2, PACS1, PALLD, PCDH20, PCOLCE2, PDS5B, PERP, PEX3, PICALM, PIK3AP1, PIK3C3, PIK3CG, PKM, PKN2, PLAA, PLSCR1, PM20D2, POLD1, POLR2K, PPP1R12A, PPP1R14C, PPWD1, PRDM1, PREPL, PRKCI, PRKRA, PRPF18, PSMD11, PTGES3, PTMA, PWP2, RAB11FIP1, RABGAP1L, RAD1, RAP1B, RBBP7, RBM34, RBM7, RCBTB2, REV3L, RFX8, RGS16, RGS2, RMI2, RNASEH2B, RNF213, ROCK2, RPL14, RPL23, RPL27A, RPL7, RPLP1, RPS11, RPS23, RPS24, RPS28, RPS6KA2, SACM1L, SAP30, SART3, SBDS, SEC24D, SEPTIN11, SERINC3, SETBP1, SEZ6, SFPQ, SGK3, SH3GLB1, SIRT1, SKIDA1, SLAIN1, SLC25A37, SLC25A51, SLC38A2, SLC39A10, SLC5A8, SLF1, SMIM12, SMNDC1, SMPD1, SNAP23, SNAPC5, SNRPD1, SNRPN, SP4, SREK1, SRP72, SRSF10, STARD3NL, SUCNR1, SUMO2, SYAP1, TAF9, TAPT1, TCP1, TFAP2A, THOC3, TIMM8B, TIMP2, TMEM117, TMEM167A, TMEM245, TMX3, TOGARAM1, TOX4, TPBG, TRAPPC10, TRG, TRIM56, TRMT10C, TSLIG3A, TSPYL5, TUBA4A, TUBD1, TXNDC9, TXNL1, UBA5, UBA6, UGDH, UQCRH, USP49, UTP3, VKORC1, VPS37A, VPS50, WIPF1, WSB1, WSB2, WWC3, XYLT1, YEATS4, YES1, YIPF5, YWHAG, ZBED8L, ZNF12, ZNF14, ZNF140, ZNF486, ZNF600, ZNF644, ZNF684, ZNF75A, ZNF791, ZNF830, ZNF91, ZNF93
